Gene lists read by software from the paper's tables and supplementary files (Rummagene). Names were converted to human gene symbols, whatever the organism studied; row order is not kept.

Genes (26): EFNB2, ABCA1, ACSS1, ITIH3, PPFIBP1, HRH1, NIPSNAP2, GUCY1A1, PXMP2, SLC1A3, TTYH2, ITGB5, NDRG2, NQO1, NOTCH3, ADD3, GNAI1, EPB41L2, SSBP2, PRKCE, CPT1A, IGFBP5, AMIGO2, PDLIM4, TPM1, MXI1
Column: 41598_2022_6411_MOESM6_ESM.xlsx-2_Barres_mouse_expression_exp-GeneID; 41598_2022_6411_MOESM6_ESM.xlsx-3_Kelley_fidelity-Gene
Caption: 26 genes significantly differentially expressed at two time points in the transcriptomic analysis and **5**  Supplementary Information 5

Genes (50): NCAN, FYN, RAB33A, MSMO1, GPM6B, TUBB4A, GPX1, NSF, G3BP1, VPS4A, TKT, CAMK2B, CRMP1, EEF1A2, ACSL4, MAP4K4, PHF24, INA, SLC1A3, SYT1, PIP4K2B, LANCL1, DYNC1I1, FSCN1, ANXA7, RAB6B, SYN1, ATP6V1B2, ATP1A3, PCDHGC3, PCYOX1, SYN2, SNCA, PPP2R1A, TUBB2A, JUP, SUN2, MYL12B, L1CAM, SPOCK1, PTBP1, MSN, MAPT, YWHAZ, MAPK1, STMN1, TXNDC5, NEFL, ACSS2, FABP5
Column: 41598_2022_6411_MOESM6_ESM.xlsx-4_Annotations_exp_prot-name; 41598_2022_6411_MOESM6_ESM.xlsx-5_Barres_mouse_exp_prot-HGNC_Name; 41598_2022_6411_MOESM6_ESM.xlsx-5_Barres_mouse_exp_prot-GeneID; 41598_2022_6411_MOESM6_ESM.xlsx-6_Kelley_fidelity_exp_prot-Gene
Caption: 26 genes significantly differentially expressed at two time points in the transcriptomic analysis and **5**  Supplementary Information 5

Paper: PMC8854741
